Gene lists read by software from the paper's tables and supplementary files (Rummagene). Names were converted to human gene symbols, whatever the organism studied; row order is not kept.

Genes (10): F2, F3, F11, F5, F8, F12, F7, F10, F9, ATP5PF
Column: main.nxml-Table_7-ID; main.nxml-Table_8-ID; main.nxml-Table_9-F; main.nxml-Table_10-F

Paper: PMC11420481
